Gene lists read by software from the paper's tables and supplementary files (Rummagene). Names were converted to human gene symbols, whatever the organism studied; row order is not kept.

Genes (16): CASP3, MYCBP, RPAIN, CYCS, CDK2, TNFRSF1A, CTSB, SKP1, IGF2, CUL1, CCNH, BTRC, CDC25A, PTPN11, SKP2, ANAPC2
Column: gkt678.nxml--Node
Caption: to all modulated genes in the network: the resulting necessary connections are listed in **Table 3**  Necessary connections between EWS-FLI-1 and the network genesANAPC2BTRCCASP3CCNHCDC25ACDK2CDK4,CDK6CTSBCUL1CYCSE2F2ECM1IGF2RKRASMYCBPPRKCBPTPN11RPAINSKP1SKP2TNFRSF1A

Genes (20): CYCS, RPAIN, CDC25A, KRAS, CTSB, CDK2, E2F2, CASP3, PRKCB, PTPN11, MYCBP, SKP1, CUL1, CCNH, BTRC, TNFRSF1A, IGF2R, SKP2, ANAPC2, ECM1
Column: gkt678.nxml--Genes

Genes (306): MBD4, HSPB1, PDCD2L, TNFAIP3, AURKB, CFLAR, GAS2L1, CTCF, LIG3, PLK2, ANAPC2, MRPS30, NCAPD3, PPP6C, CLASP2, VASH1, PPP2CA, E2F2, TADA2A, PDE1B, YARS1, TSC1, IRF1, CCNA2, CDKN1C, MPHOSPH9, SQSTM1, VDAC1, IFI6, CARD14, UBE2I, HASPIN, RAD1, CDCA8, CUL4B, PSMD1, JAG2, ACVR1B, HELLS, MCM7, BCL2L13, GRIK2, RBL1, DEDD, CASP1, TLK1, BAG4, SPC24, ALK, BCL2L11, NBL1, G0S2, RRAGA, E2F1, CBX4, LATS2, MAPRE1, NDUFS3, FANCI, CCND2, FXR1, PDS5B, RTN3, TBX3, CYFIP2, NEK6, DIDO1, CDK2, MFN2, BNIP1, GULP1, RASSF5, FOXO1, TNFSF15, DUSP22, CDC14A, CASP6, PPP3CB, TERF2, PSEN1, STAT1, CDC123, PRKAA1, UTP11, PARD3B, CUL7, TRIB3, EI24, FLCN, GDNF, CCT2, CDC5L, ASAH2, CUL1, OSM, MN1, ASPM, DAPK2, CTSB, SMC4, TGFB2, STK17B, ADORA2A, KRAS, NFKBIA, EXT2, SPC25, TNFSF18, CYCS, ANAPC1, CDC23, IL4I1, MCM6, TNFRSF1A, NLRP1, SOX9, CD5, SH3KBP1, ZWINT, CYLD, CSDE1, CARD10, BARD1, PKD2, TADA3, SMC3, SENP5, MTFP1, PPT1, PML, BABAM2, POU4F1, DAPK1, TRAF3, NTN1, CCNH, ITGB3BP, IL6, PDIA3, BMPR2, MAPK1, IER3, SERF2, CDT1, STK17A, SUGT1, POLA1, BTG1, FAF1, MALT1, CHEK1, TRIM13, SASH1, TSC2, SEMA6A, CDC7, CUL2, CCND1, JADE1, DCLRE1A, RAD9A, DRAM1, ANXA4, MCM2, HSPA9, SCARB1, NOD1, CUL5, DDAH2, FGF7, PDCD2, NGFR, ING4, NME1, RIF1, PIK3CB, SART1, SIRT2, E2F5, PDCD4, DKC1, SKP2, BAX, BCL2L12, NOLC1, CXCL8, RIPK1, VEGFC, CDK2AP1, LGALS1, DUSP4, PDGFC, DNAJA2, CCNF, IFITM2, DDX11, HMGB1, CASP3, EVA1A, CDK6, PPP1CC, APAF1, AIFM1, ERCC3, BIRC3, CDKN2C, IL1B, EAF2, USP16, DUSP6, SOCS2, NFYC, CABLES1, INHBA, FASTKD2, PLK4, EPHB2, CDC45, WWOX, DNAJA3, PHLDA1, BAG2, MAPRE2, SPAG5, SYCP3, OPA1, CARD8, SH3GLB1, PDGFA, CDC25A, RFFL, CHAF1B, CUL3, PRKCE, MCM3, TP53I3, MCM5, SUV39H2, SERINC3, RGS2, BRCA2, ADORA1, IGFBP3, SESN1, CIZ1, CHEK2, MKI67, NASP, PAK1, BCAT1, MAPK8, FAIM, BCL10, PPM1F, CHAF1A, COL18A1, DAXX, MAD2L1, QTRT1, BCAR1, API5, HSPD1, PMS1, RTEL1, PHB1, MAP3K20, MACF1, BIN1, ZMYND11, SULF1, CHFR, NEDD9, QSOX1, H2AX, TNFRSF18, CDK8, LZTS1, CDK4, VEGFA, KNTC1, DST, GAS7, GTPBP4, LDHB, SKA2, PEG3, HTATIP2, MSH6, UHMK1, CASP8AP2, PECR, CDC6, CD63, GPS2, TCF7L2, COP1, ESPL1, GSPT1, TNFRSF9, ATP1A1, PAWR, CSE1L, FBXO5, NDUFS1, BIRC2, HIGD1A
Column: supp_gkt678_nar-01667-h-2013-File013.xlsx-ST1-EWS-FLI1_modulated_probesets_and_selected_by_GO_terms_cell_cycle_and_apoptosis
Caption: Supplementary Data

Genes (11): RELA, E2F1, E2F5, MYC, NFKB1, RPLP0, E2F2, IER3, CREBBP, FOXO1, CFLAR
Column: supp_gkt678_nar-01667-h-2013-File013.xlsx-ST10-Unnamed_19
Caption: Supplementary Data

Paper: PMC3799442
